Paper: PMC11395749
Source: Rummagene, which extracts columns of genes from supplementary tables. Genes are given as human symbols even where the study used another organism, and not in the table's order.

Column: main.nxml-Table_7-Unnamed_4
Genes (5): FH, FLT3LG, FUT1, RPS5, SLC7A4

Column: main.nxml-Table_7-Unnamed_5
Genes (6): FH, FLT3LG, FUT1, MLC1, PSMD1, SLC7A4
